Paper: PMC8841363
Gene lists read by software from the paper's tables and supplementary files (Rummagene). Names were converted to human gene symbols, whatever the organism studied; row order is not kept.

Column: main.nxml--Gene_name
Caption: genes that have been clinically used as biomarkers for any of the three cancers. **Table 3**  Potential targets validationEDNRBALDH2CXCL2C1QBCD93JDP2COL8A2NAV3PKIBRNPC3SMOX
Genes (11): NAV3 SMOX CD93 ALDH2 RNPC3 JDP2 CXCL2 COL8A2 PKIB C1QB EDNRB
